Paper: PMC11910595
Source: Rummagene, which extracts columns of genes from supplementary tables. Genes are given as human symbols even where the study used another organism, and not in the table's order.

Column: 41467_2025_57452_MOESM1_ESM.pdf-1-Locus_Label
Genes (31): RSBN1L, PLA2G6, HMGA2, NKX2-6, EYA2, RAI1, REEP3, COBLL1, KLF14, PEPD, PDGFC, EBF1, SH2B3, RSPO3, IRS1, QKI, SLC30A10, FAM13A, ITIH3, DNAH10, TSC22D2, GIPC2, TNFAIP8, CITED2, PNPLA3, L3MBTL3, MACROD1, VEGFA, DNM3, ARL15, TMEM18

Column: 41467_2025_57452_MOESM1_ESM.pdf-2-Locus
Genes (16): CRH, HIP1, ZNF337, FTO, ZNF12, MCC, LINGO2, PCDH17, NPC1, BCDIN3D, CD47, TCF7L2, NSUN3, BPTF, SSBP3, GNPDA2

Column: 41467_2025_57452_MOESM1_ESM.pdf-3-Locus; 41467_2025_57452_MOESM1_ESM.pdf-10-Unnamed_0
Genes (23): BMP2, SLC30A10, OBP2B, FAM13A, ARL15, ASTN2, IGF1, SH3GL2, DSEL, MYO1A, EGFR, CENPP, RAB5B, REEP3, LIN28B, COL4A2, LYPLAL1, MYOC, DNM3, PPARG, BNC2, SLC35F3, NRXN3

Column: 41467_2025_57452_MOESM1_ESM.pdf-4-Locus
Genes (8): RORA, ADCY5, CELF1, SLC22A3, HMGA2, GLIS3, ARAP2, TCF7L2

Column: 41467_2025_57452_MOESM1_ESM.pdf-5-Locus
Genes (19): HLCS, DUSP1, BCL2, CENPP, ZNF76, REEP3, PDGFC, CBLB, ANKS1A, PARN, CHRM3, LMF1, ZNF648, DNAH10, GRB10, AFF3, TCF7L2, FNDC3B, DSEL

Column: 41467_2025_57452_MOESM1_ESM.pdf-6-Locus_Label
Genes (5): REEP3, HNF1A, PLA2G6, ARAP1, PEPD

Column: 41467_2025_57452_MOESM1_ESM.pdf-11-Unnamed_0
Genes (27): LMF1, PARN, DNAH10, GRB10, FNDC3B, BCL2, PDGFC, TCF7L2, ZNF648, ZNF76, HMGA2, ADCY5, CENPP, RORA, CBLB, ARAP2, DSEL, REEP3, ANKS1A, CHRM3, GLIS3, HNF1A, AFF3, HLCS, DUSP1, CELF1, SLC22A3

Column: 41467_2025_57452_MOESM3_ESM.xlsx-Supplementary_Data_2-Unnamed_2
Genes (204): NPC1, EYS, NXPH1, FANCE, BMP2, IRS1, TNFAIP8, GCKR, COBLL1, RAB5B, PCNX1, TNKS, TIPARP, IGF1, RBP3, ZFP64, KCNH5, HIP1, SUFU, ARHGAP18, NRN1, SLC22A3, PTPRT, PRDM11, RET, VPS13C, PEPD, ZC3HC1, NSUN3, SPRY2, ZNF76, PIWIL1, TFEC, MAP3K7, KPNA3, SMAD7, CD47, ZNF12, TLE4, ZNF337, CITED2, NT5C2, ADGRB3, BCDIN3D, COL4A2, ARAP2, CHRM3, LMO1, ESYT2, RNLS, RSBN1L, SH3GL2, CRH, UBTF, STEAP1, AFF3, DMRT2, RORA, PLXNA1, CYRIA, FAM13A, PCDH9, CDC20B, NTN1, IGSF21, LMF1, EBF1, GIMAP7, TMX3, MCC, GYS2, MTA3, TET2, ATF6B, TRPS1, NFE2L3, DUSP1, PCSK2, SLC6A13, COL11A2, CYTL1, PPARG, ANKS1A, AVL9, LIN28B, TSC22D2, BPTF, BMP4, ARL15, LAMA2, GLIS3, FOXF1, KLLN, MYBL2, EGFR, UBE2E1, NRXN3, AMPD3, DNAH10, NEBL, CELF1, BNC2, FAF1, FSTL5, FLI1, L3MBTL3, SLAIN2, VEGFA, EIF2AK4, INHBB, EYA2, FGF1, ITIH3, LYPLAL1, AKNA, ANAPC4, RNF187, ANXA2, SSBP3, CCDC85A, FNDC3B, CBLB, POU5F1B, DIRAS2, MACROD1, DSEL, REEP3, PNPLA3, ADCY5, TCF7L2, LINGO2, KCNN2, KLF12, LRRC8E, PAPPA, SEC61B, CSMD1, ZNF648, MDGA2, RSPO3, SH2B3, ASTN2, SPRY4, KLHL14, DYNAP, ADPGK, ISL1, ASTN1, HOXA2, QKI, PCDH17, DPEP1, LRMDA, HHIP, SLC38A4, FTO, SLC35F3, CNTNAP1, GRB10, HMGA2, TFAP2C, MAFB, MYO1A, SAYSD1, TMEM18, HLCS, MCCD1, MEGF11, SLC30A10, ACAT1, PDGFC, DNM3, TRIML1, MEOX2, CNIH3, NKX2-6, COL11A1, KLHL31, C10orf53, NCAM2, CNTNAP2, BCL2, TRAIP, RFX7, PARN, GNPDA2, OSMR, CENPP, ARAP1, SP3, MYOC, VAV2, NCALD, CD44, OBP2B, RBL2, PLA2G6, KLF14, TSHR, TYW1, RPS10-NUDT3, GIPC2, RAI1, HNF1A

Column: 41467_2025_57452_MOESM3_ESM.xlsx-Supplementary_Data_7-Supplementary_Data_7_Proteins_with_sex-interaction_in_UKBB_and_comparison_with_T2D_Smith_et_al_clusters; 41467_2025_57452_MOESM3_ESM.xlsx-Supplementary_Data_9-Unnamed_1
Genes (39): AOC3, FCAR, NEK7, PPP3R1, CR1, LGMN, CD46, TPP1, MFAP4, LTBP3, VIT, SFRP1, ISM1, KIRREL2, NPTXR, PSAPL1, FAM20A, SPINT2, TGFB1, APP, VWA1, GALNT10, VASN, CHL1, SORT1, NID2, CEACAM5, FLRT2, SEZ6L2, PPIF, PODXL, CD84, ESAM, RSPO1, C1QTNF5, PTPRC, BGLAP, TIMP1, F13B

Column: 41467_2025_57452_MOESM3_ESM.xlsx-Supplementary_Data_8-Unnamed_6
Genes (18): GALNT10, PPIF, PPP3R1, CR1, FCAR, TIMP1, F13B, TGFB1, AOC3, SORT1, LGMN, BGLAP, ESAM, CD46, PTPRC, PSAPL1, NEK7, APP
